Paper: PMC10834189
Gene lists read by software from the paper's tables and supplementary files (Rummagene). Names were converted to human gene symbols, whatever the organism studied; row order is not kept.

Column: TCA-15-316-s001.docx-0-Gene
Genes (8): GAPDH, LPAR6, CD276, LPAR1, LPAR5, LPAR4, LPAR2, LPAR3
